Paper: PMC12641044
Gene lists read by software from the paper's tables and supplementary files (Rummagene). Names were converted to human gene symbols, whatever the organism studied; row order is not kept.

Column: 216_2025_Article_6165.nxml-Table_1-PFCA
Genes (9): C12orf57 C2 C3 C4A C5 C6 C7 C9 SUPT20H

Column: 216_2025_Article_6165.nxml-Table_1-Unnamed_4
Genes (8): C12orf57 C2 C3 C4A C5 C6 C7 C9
